Source: Rummagene, which extracts columns of genes from supplementary tables. Genes are given as human symbols even where the study used another organism, and not in the table's order.

Genes (8): COX7C, EEF1B2, HINT1, RPL26, RPS17, RPS25, RPS3A, SNRPG
Column: 41065_2021_Article_187.nxml--Gene
Caption: COX7C had the highest node degree of 26, and the lowest node degree was **1**  The degree and MCC score of the selected 8 genesRPS17RPL26RPS3ARPS25EEF1B2COX7CHINT1SNRPG

Paper: PMC8259215
